Paper: PMC3962486
Source: Rummagene, which extracts columns of genes from supplementary tables. Genes are given as human symbols even where the study used another organism, and not in the table's order.

Column: supp_g3.113.009852_FileS1.xlsx-All-Unnamed_1
Caption: Supporting Information
Genes (18): ACTL6A ACTL6B ARID1A ARID2 BRD7 BRD9 DPF2 DPF3 PBRM1 PHF10 SMARCA2 SMARCA4 SMARCC1 SMARCC2 SMARCD1 SMARCD2 SMARCD3 SMARCE1

Column: supp_g3.113.009852_FileS1.xlsx-All-Unnamed_2; supp_g3.113.009852_FileS1.xlsx-All-Unnamed_3
Caption: Supporting Information
Genes (21): ACTL6A ACTL6B ARID1A ARID1B ARID2 BRD7 BRD9 DPF1 DPF2 DPF3 PBRM1 PHF10 SMARCA2 SMARCA4 SMARCB1 SMARCC1 SMARCC2 SMARCD1 SMARCD2 SMARCD3 SMARCE1
